Gene lists read by software from the paper's tables and supplementary files (Rummagene). Names were converted to human gene symbols, whatever the organism studied; row order is not kept.

Genes (1852): A2M AAAS AACS ABAT ABCA1 ABCA5 ABCC10 ABCC3 ABCC8 ABCC9 ABCD3 ABCE1 ABCF2 ABHD12 ABHD4 ABI1 ABL2 ABLIM1 ACAA2 ACAP2 ACAT1 ACBD3 ACLY ACOT13 ACP1 ACSL6 ACTA1 ACTA2 ACTB ACTG1 ACTR10 ACTR2 ACVR1 ADA2 ADAM32 ADAMTS4 ADAMTS9 ADAMTSL3 ADAR ADCYAP1 ADGRF5 ADGRL2 ADH5 ADNP AEBP2 AFF1 AFTPH AGBL4 AGK AGO1 AGO3 AGO4 AGT AHI1 AHNAK AK2 AK4 AK6 AKAP10 AKAP11 AKAP12 AKAP13 AKAP9 AKR1A1 AKR1B1 AKT3 ALB ALDH1A1 ALDH1A3 ALDH9A1 ALDOA ALDOC ALKBH5 AMPD2 ANAPC5 ANKH ANKHD1 ANKRD1 ANKRD10 ANKRD11 ANKRD12 ANKRD28 ANKRD36C ANKRD49 ANKRD54 ANO5 ANP32E ANXA1 ANXA2 ANXA4 ANXA5 ANXA7 AOX1 AP1S2 AP2B1 APAF1 APCS APLP2 APPL2 AQP1 ARAP1 ARF4 ARFGAP3 ARFGEF1 ARFGEF2 ARFGEF3 ARHGAP1 ARHGAP5 ARHGDIB ARHGEF9 ARID1B ARID2 ARID4A ARID4B ARID5B ARL17B ARL6IP1 ARLN ARMCX3 ARNT2 ARPC2 ARRDC3 ARRDC4 AS3MT ASAH1 ASAP1 ASH1L ASNS ASPH ASTN2 ATG12 ATG2B ATIC ATP2B4 ATP2C1 ATP5F1A ATP5F1B ATP5F1C ATP5F1E ATP5MG ATP5PB ATP5PO ATP6AP2 ATP6V0A1 ATP6V0A2 ATP6V0E1 ATP6V1A ATP6V1B2 ATP6V1C1 ATP6V1D ATP6V1G1 ATP8A1 ATP9B ATPSCKMT ATRAID ATRX AXL AZI2 AZIN1 B2M B3GNT7 B4GALT1 BAG4 BARD1 BAZ2B BBS2 BBS4 BBX BCAT1 BCL6B BCLAF1 BDP1 BECN1 BEX1 BEX4 BGN BICC1 BIRC3 BIRC5 BIVM BLOC1S6 BMP5 BMX BNIP2 BNIP3L BNIP5 BORCS7 BPTF BRD8 BROX BRWD1 BRWD3 BSCL2 BTG2 BUB3 BZW1 C1S C1orf198 C1orf56 C2orf68 C3 C6orf62 C9orf72 CA12 CABP1 CACNB2 CACUL1 CADM1 CADPS CALCOCO2 CALCRL CALD1 CALM1 CALM2 CALU CAMK2D CAND1 CANX CAPRIN1 CAPZA1 CAPZA2 CASP2 CASR CAST CBFA2T2 CBR4 CBX5 CCAR1 CCDC170 CCDC191 CCDC88A CCL2 CCL20 CCN2 CCNC CCND2 CCNDBP1 CCNI CCNT1 CCSER2 CCT3 CCT7 CCT8 CD164 CD200 CD276 CD36 CD44 CD46 CD47 CD55 CD59 CD63 CD69 CD74 CD82 CD93 CD99 CD99L2 CDC42 CDC42BPA CDC7 CDCP1 CDH1 CDH11 CDH6 CDIP1 CDK5RAP3 CDK6 CDKN1C CDS2 CDV3 CELA3A CELA3B CELF1 CENATAC CEP350 CEP95 CEP97 CES2 CFAP36 CFAP54 CFB CFC1 CFI CFTR CGA CHD2 CHD6 CHD9 CHGA CHGB CHI3L1 CHID1 CHMP1B CHMP3 CHMP5 CHP1 CIPC CKB CLDN10 CLDN2 CLDND1 CLHC1 CLIC1 CLIC2 CLIC4 CLINT1 CLIP1 CLK1 CLK2 CLMN CLTC CLU CMAS CNBP CNOT2 CNOT7 CNOT8 CNOT9 CNP CNTN1 COG5 COL1A1 COL1A2 COL3A1 COL4A1 COL4A3 COL5A1 COL6A3 COL8A1 COLGALT1 COPA COPB1 COPB2 COPG1 COPS8 COQ9 CORO2A COX15 COX7B COX7C CP CPA1 CPA2 CPA3 CPB1 CPE CPEB4 CPLANE1 CPNE3 CPNE4 CPSF3 CRBN CREBRF CRISPLD2 CRK CRKL CRMP1 CRP CRTC3 CRYAB CRYZ CSDE1 CSNK1A1 CSNK2A2 CTNNA1 CTNNAL1 CTNND1 CTRB1 CTRB2 CTSA CTSB CTTN CUL7 CUZD1 CWC22 CXCL1 CXCL8 CXXC4 CYLD CYP4V2 CYP51A1 CYSLTR1 CYSTM1 DAAM1 DALRD3 DAP DAP3 DAPK1 DCAF13 DCAF7 DCBLD2 DCN DCP2 DCTN1 DCTN5 DCUN1D1 DCUN1D2 DCUN1D4 DDAH1 DDOST DDX17 DDX19A DDX21 DDX24 DDX39A DDX3X DDX46 DDX5 DDX51 DDX55 DDX6 DEK DENND11 DENND2D DENND5A DEPP1 DERL2 DFFA DGKB DHRS12 DHRS3 DHX15 DHX36 DICER1 DIP2C DLK1 DMTF1 DNAH5 DNAJA1 DNAJB14 DNAJC10 DNAJC13 DNM1L DNMT3A DPYSL2 DSP DST DSTN DUOX2 DUSP1 DUSP3 DYNC1H1 DYNC2H1 DZIP1 DZIP3 EBPL ECD EDEM1 EDEM3 EDN3 EEF1A1 EEF1B2 EEF1G EEPD1 EFNA1 EFNA5 EFR3A EFR3B EGLN1 EGR1 EHBP1 EIF1 EIF2B1 EIF2S1 EIF2S3 EIF3A EIF3E EIF3I EIF3L EIF4A2 EIF4B EIF4E EIF4G2 EIF5 EIF5B ELAPOR1 ELL2 ELMO1 ELMO2 ELOVL6 EMC1 EML4 EML6 EMP1 ENAH ENC1 ENDOD1 ENG ENO1 ENPP1 ENPP2 ENPP4 ENPP5 ENTPD6 EP300 EPB41L3 EPM2AIP1 EPRS1 ERCC3 ERGIC1 ERLIN2 ERO1A ERO1B ESM1 ESYT1 ETFDH ETS1 ETV1 EWSR1 EXOC1 EXOC2 EXOC7 EXOSC10 EXPH5 EYA3 EZH2 EZR F3 FABP5 FADS1 FAF2 FAM171B FAM174B FAM219B FAM228B FAM234B FAM47A FAM47E FANCF FAP FASTKD2 FASTKD4 FAT1 FBLIM1 FBXL5 FBXO11 FBXO3 FBXO31 FBXO32 FBXO8 FBXO9 FBXW4 FBXW7 FDFT1 FECH FEN1 FER FGB FHIP1B FIG4 FKBP15 FKBP1A FKBP9 FLRT2 FLT1 FLVCR1 FMOD FN1 FNBP1L FNBP4 FNDC3A FNDC3B FNIP2 FOCAD FOS FOSB FOXO1 FOXO3 FOXP1 FOXP2 FSTL1 FTH1 FTL FUT8 FXR1 FXYD2 G3BP1 G3BP2 G6PC2 GABARAP GAPDH GAREM1 GARS1 GATM GBA2 GBP3 GC GCDH GCG GCH1 GCN1 GCNT3 GDAP1 GDF15 GDI1 GDI2 GEMIN8 GGCT GHITM GIPR GLCE GLIS3 GLS GLUL GMFB GNA13 GNAI3 GNAS GNB5 GNG4 GNL3 GNS GOLGA3 GOLGA4 GOLGB1 GOLM2 GON4L GOPC GOSR1 GOT2 GPATCH2 GPATCH2L GPBP1 GPD2 GPI GPN1 GPNMB GPR180 GPS2 GPX2 GPX3 GPX4 GRIA4 GRN GSN GSTA1 GSTA2 GSTK1 GSTM2 GSTP1 GTF2E1 GTF3C3 GTF3C5 GYG1 H2AZ1 H2AZ2 H3-3B H4C3 HACD3 HACL1 HADH HADHA HADHB HAT1 HBS1L HDAC1 HDLBP HEATR1 HECA HECTD1 HECTD4 HEG1 HENMT1 HEPACAM2 HERC3 HERPUD1 HEXA HEXB HHAT HIBCH HIF1A HIPK2 HJURP HLA-A HLA-B HLA-DRA HLA-E HMGB1 HMGCS1 HMGCS2 HMGN2 HMX3 HNRNPA1 HNRNPA2B1 HNRNPC HNRNPDL HNRNPH1 HNRNPR HNRNPU HS3ST3B1 HS6ST1 HS6ST2 HSBP1 HSD17B2 HSP90AA1 HSP90AB1 HSP90B1 HSPA5 HSPA6 HSPA8 HSPD1 HUWE1 IAPP IBTK ID2 IDH3A IDI1 IDS IER3IP1 IFITM2 IFITM3 IFNAR1 IFNGR2 IFT20 IFT25 IFT57 IGDCC4 IGF1R IGFBP3 IGFBP5 IGSF11 IKBKB IL17RD IL17RE IL32 IL6 IL6R IL6ST ILF2 ILF3 ILRUN IMMT IMPACT INA ING3 INHBA INO80D INS INSR INTS14 IPO5 IQGAP1 IQGAP2 IRAG2 IRF2BP2 IRGQ ISL1 IST1 ITGA1 ITGA2 ITGA5 ITGA6 ITGB1 ITGB5 ITM2B ITPR1 ITPR3 IVD JAK1 JKAMP JMJD1C JRKL KARS1 KAT14 KBTBD2 KCNJ2 KCNK16 KCNS2 KCNT2 KCTD20 KDELR2 KDM1A KDM5A KDR KIAA1328 KIDINS220 KIF3A KIF3B KIT KLF10 KLF11 KLF3 KLF6 KLF9 KMT2C KPNA6 KPNB1 KRT18 KRT19 KRT23 KRT8 KRTCAP2 KTN1 LAMA1 LAMP2 LARP1 LARP7 LARS1 LATS1 LCLAT1 LCN2 LDHA LDHB LDLRAP1 LEO1 LGALS1 LGALS3BP LGR4 LIMA1 LIMCH1 LIN7C LITAF LMO7 LNPK LONP2 LOXL4 LPCAT4 LPGAT1 LPIN3 LPP LRP11 LRPAP1 LRPPRC LRRC37B LRRC41 LRRC47 LRRC8A LRRFIP1 LSM12 LTBP1 LTBR LUC7L3 LUM LYPLAL1 LYZ MACF1 MADD MAFB MAGED2 MAGI2 MAN1A2 MAP1A MAP1B MAP2 MAP3K1 MAP3K2 MAP3K4 MAP4K4 MAPDA MAPK1 MAPK10 MAPRE1 MARCHF6 MARS1 MARVELD2 MAST3 MATR3 MCAM MCC MDH1 MDH2 MDM4 MEAF6 MED14 MED23 MEGF9 MEIS1 MEIS2 METTL16 METTL9 MFN1 MFSD1 MIDEAS MIER1 MIF MIMS2 MIPOL1 MKLN1 MKRN1 MLF2 MLH1 MLLT11 MLX MMP1 MMP10 MMP16 MMP2 MMP7 MOB1B MON1B MORF4L1 MORF4L2 MPDZ MPZL3 MRFAP1 MRPL35 MRPL42 MRPS25 MRPS27 MSH6 MSL3 MT1G MT1X MT2A MTF1 MTF2 MTMR2 MTNAP1 MTPAP MTR MTRFR MUC1 MUC13 MYCBP2 MYH10 MYL12A MYL12B MYL6 MYO1B MYO6 MYO9A N4BP2L2 NAA15 NAA20 NAE1 NAMPT NAP1L1 NARS1 NAV1 NAV2 NBEA NBEAL1 NBR1 NCALD NCKAP1 NCOA1 NCOA2 NCOR1 NDUFA5 NDUFB8 NDUFS1 NECAP1 NEDD4 NEK9 NEMF NEUROD1 NFIA NFIB NFIL3 NFX1 NIPSNAP3A NISCH NKTR NMD3 NNMT NNT NOLC1 NOMO1 NONO NOP56 NPC1 NPL NPM1 NPRL2 NPY NQO1 NR4A2 NR6A1 NRCAM NREP NRP1 NRXN1 NSD2 NSF NSMAF NT5C2 NT5DC3 NTS NUAK1 NUB1 NUCLEOLIN NUDCD3 NUMA1 NUP133 NUP153 NUP155 NUP37 NUSAP1 NXF1 OCLN ODF2L OGA OGFOD1 OGT OLFM4 OMA1 ONECUT2 OPHN1 ORAI3 ORC6 OSBP OSBPL9 OTOGL OXSR1 P4HA2 PABPC1 PABPC4 PAFAH1B2 PAICS PAIP2 PAIP2B PAK1 PAK1IP1 PALB2 PALLD PALS2 PAM PAN3 PAPOLA PAPOLG PAPPA2 PAPSS2 PARD6B PARK7 PARM1 PARP1 PARP14 PARP9 PATZ1 PAX6 PBX1 PCDH17 PCK1 PCLO PCM1 PCMT1 PCMTD1 PCNP PCNX1 PCSK1 PCSK2 PCYOX1 PDCD4 PDE3A PDE3B PDE4DIP PDE5A PDE8A PDGFA PDGFD PDHA1 PDHB PDIA6 PDK4 PDLIM5 PDPK1 PDS5B PDXDC1 PDZD8 PEG10 PEMT PER2 PER3 PEX19 PFKFB2 PFN2 PGAM1 PGAP4 PGAP6 PGK1 PGM3 PHACTR2 PHAF1 PHF20 PHF3 PHIP PHKB PIAS2 PIAS3 PIGR PIGT PIK3C2A PIK3C3 PIK3R3 PIP4K2A PIR PITPNA PJA2 PKM PKN2 PLA2G1B PLAU PLCE1 PLCXD3 PLD1 PLEKHB2 PLK2 PLOD2 PLS1 PLS3 PLVAP PLXNB1 PMEPA1 PMP22 PNISR PNLIP PNMA1 PNMA2 PNN PNPT1 PNRC2 PODXL POGK POGZ POLD2 POLE3 POLI POLR1B POLR2B POLR3GL POMP PON2 POP5 POU2AF3 POU2F1 PPA1 PPCS PPIA PPIB PPIL2 PPIL4 PPIP5K2 PPM1A PPP1CB PPP1R10 PPP1R12A PPP1R3C PPP1R9A PPP2CA PPP2R1B PPP2R5C PPP4R3A PPP6C PPP6R3 PPT1 PPY PRDM1 PRDM10 PRDM4 PRDX3 PRELID3B PREPL PRICKLE2 PRKAR1A PRKD3 PRKDC PRMT9 PROX1 PRPF4 PRPF8 PRPSAP1 PRRC2C PRSS1 PRSS23 PRSS3 PRUNE2 PSAP PSAT1 PSMA1 PSMB1 PSMB5 PSMB6 PSMC1 PSMD1 PSMD11 PSMD14 PSMD2 PTBP2 PTBP3 PTEN PTGES3 PTGFRN PTGS2 PTK2 PTMA PTP4A1 PTP4A2 PTPN11 PTPN4 PTPRE PTPRG PTPRN PTTG1IP PUF60 PUM2 PWWP3A PYCR1 QKI QPCT RAB11FIP1 RAB18 RAB1A RAB21 RAB22A RAB3B RAB3GAP2 RAB3IP RAB40A RABEP1 RABGAP1L RACK1 RAD17 RAD21 RAD54L2 RAF1 RAI14 RALB RALGAPB RAN RANBP2 RAP1GAP2 RAP1GDS1 RAP2B RAPGEF2 RAPH1 RARB RASA1 RASGEF1B RASGRP1 RASSF6 RBBP6 RBFOX2 RBL2 RBM25 RBM39 RBM6 RBMS3 RBP4 RC3H2 RCAN1 RCAN3 RCOR1 RDH11 RDH5 RDX REEP3 REEP5 REG1A REG1B REG3A RELCH REPS2 REV3L RFFL RFLNB RFX3 RFX5 RFX6 RGPD5 RGPD8 RGS1 RGS13 RGS2 RGS4 RHOA RHOC RIC3 RICTOR RIMS2 RIN2 RIPK2 RMND5A RNASE1 RND3 RNF10 RNF123 RNF13 RNF14 RNF19A RNF213 RNF31 RNGTT RNH1 RNMT ROBO1 ROBO2 ROCK2 RPA1 RPAIN RPAP1 RPF1 RPL10 RPL12 RPL13 RPL13A RPL14 RPL15 RPL17 RPL18A RPL19 RPL21 RPL23 RPL23A RPL3 RPL30 RPL31 RPL37 RPL4 RPL41 RPL5 RPL6 RPL7 RPL7A RPL7L1 RPL8 RPLP0 RPLP1 RPN1 RPN2 RPP14 RPS11 RPS14 RPS18 RPS19 RPS2 RPS25 RPS27A RPS3 RPS3A RPS4X RPS5 RPS6 RPS6KB1 RPS8 RPSA RRAGC RRAGD RRM2 RRN3 RSPRY1 RTCB RTN4 RTRAF RUNX1T1 RUSC1 S100A10 S100A11 S100A6 S100PBP SACS SAE1 SAMD3 SAMD9 SAR1A SAR1B SARAF SARS1 SAT1 SBDS SBNO1 SC5D SCAF11 SCAPER SCARB2 SCD SCG2 SCG3 SCG5 SCGN SCRN1 SCRN3 SCTR SDC4 SDCBP SEC11C SEC16A SEC22C SEC23B SEC24B SEC31A SEC62 SEL1L SEMA3E SEMA6B SEMA6D SENP5 SEPTIN2 SEPTIN3 SEPTIN7 SERF2 SERINC1 SERINC3 SERPINA1 SERPINA3 SERPINA5 SERPINB6 SERPINB9 SERPINE1 SERPING1 SESTD1 SET SETD2 SETD5 SETDB1 SETX SF3B1 SFI1 SFRP2 SFTPA1 SFXN1 SGK1 SGPL1 SGSM2 SH3BGRL SH3BGRL3 SHISA9 SHISAL2B SIKE1 SIM2 SKIC3 SKIL SKP1 SLC11A2 SLC12A2 SLC18A2 SLC1A4 SLC20A1 SLC25A12 SLC25A14 SLC25A17 SLC25A3 SLC25A34 SLC25A37 SLC25A5 SLC25A6 SLC30A7 SLC30A8 SLC35C1 SLC35E1 SLC37A4 SLC38A2 SLC38A4 SLC39A10 SLC39A9 SLC3A1 SLC40A1 SLC44A1 SLC44A4 SLC4A1AP SLC4A4 SLC5A3 SLC7A11 SLC7A2 SLC9D1 SLFN5 SLMAP SLTM SLU7 SMAD2 SMAD4 SMAP1 SMARCA1 SMARCE1 SMCHD1 SMG7 SMU1 SNAP25 SND1 SNRNP200 SNRPN SNX14 SNX18 SNX2 SNX27 SNX29 SNX6 SON SORBS2 SORL1 SORT1 SOX4 SPARC SPCS2 SPEN SPINK1 SPOP SPP1 SPTBN1 SPTSSB SQSTM1 SREK1 SRP14 SRP72 SRP9 SRPK2 SRPRA SRPRB SRRM1 SRSF11 SRSF2 SRSF3 SRSF6 SSB SSBP2 SSR1 SSR3 SSR4 SSRP1 SST ST13 ST18 ST6GAL1 ST8SIA3 STAT1 STAT3 STAU1 STAU2 STC1 STK17B STK38 STMN1 STMN2 STN1 STOM STT3B STXBP1 SUCLA2 SUCO SUDS3 SULF1 SUMO2 SUPT16H SUSD6 SUZ12 SWT1 SYBU SYNE2 SYPL1 SYT13 SYT17 SZT2 TAF11 TAF7 TAOK1 TAPBP TARBP1 TARDBP TASOR TASOR2 TATDN1 TBC1D13 TBC1D15 TBC1D23 TBC1D24 TBC1D25 TBC1D8B TBL1XR1 TC2N TCF4 TCP1 TCTN3 TDG TENT5A TENT5C TES TET2 TFIP11 TFPI TFRC TGFB3 TGFBI TGFBR1 TGFBR2 TGOLN2 THBD THBS1 THBS2 THBS3 THOC2 THOC5 THRAP3 THUMPD1 TICAM2 TIMP1 TIMP3 TIPARP TLE6 TLK1 TLN1 TM4SF1 TM4SF18 TM4SF4 TM9SF2 TMBIM6 TMCC1 TMED10 TMED2 TMED4 TMED7 TMED8 TMEM106C TMEM123 TMEM126B TMEM17 TMEM176B TMEM181 TMEM209 TMEM260 TMEM263 TMEM33 TMEM39A TMEM41B TMEM45A TMEM59 TMEM69 TMEM87A TMLHE TMOD1 TMSB10 TMSB4X TMX2 TMX4 TNFAIP1 TNFAIP2 TNFAIP6 TNFSF10 TNPO1 TNPO3 TNRC6B TNS1 TNS3 TOB1 TOM1L1 TOMM34 TOMM70 TOP2A TOR1AIP2 TOR1B TP53INP1 TPD52 TPI1 TPM1 TPM3 TPM4 TPP1 TPT1 TRAF6 TRAK1 TRAM1 TRAPPC11 TRAPPC13 TRIB1 TRIM27 TRIM44 TRIM59 TRIP11 TRPS1 TSC22D1 TSN TSPAN14 TSPAN3 TSPAN7 TSPAN8 TSPYL1 TTC14 TTC17 TTC19 TTC3 TTC39A TTC39C TTL TTR TUBA1A TUBA1B TUBA4A TUBB TUBB4B TULP4 TWF1 TXLNA TXNL1 U2SURP UACA UBA6 UBAC2 UBB UBC UBE2C UBE2D3 UBE2E3 UBE2G2 UBE2J1 UBE2Z UBE3A UBE3C UBE4A UBL3 UBR2 UBR5 UBXN10 UBXN4 UEVLD UFM1 UGCG UHMK1 UMPS UNC80 UQCRB UQCRC1 UQCRC2 USP11 USP16 USP22 USP3 USP33 USP34 USP47 USP9X UTP23 UTRN VAMP3 VAPA VCAM1 VCAN VDAC2 VIM VMA21 VMP1 VOPP1 VPS13B VPS13C VPS26B VPS29 VPS33A VPS35 VPS41 VPS45 VSIG10 VTA1 VWA5A VWF WAC WARS1 WASF2 WASHC2A WASHC4 WASHC5 WDPCP WDR3 WDR59 WIPI2 WNK1 WNK3 WNT5A WSB1 WSB2 WSCD2 WTAP WWP2 WWTR1 XBP1 XIAP XKR8 XPO4 XPR1 XRCC5 XRCC6 XRN2 XRRA1 YIPF6 YTHDF1 YWHAB YWHAE YWHAZ ZBTB40 ZC3H11A ZC3H11D ZC3H13 ZDBF2 ZDHHC4 ZEB1 ZFAND2B ZFAND5 ZFAND6 ZFC3H1 ZFHX3 ZKSCAN1 ZKSCAN4 ZKSCAN5 ZMAT1 ZMYND11 ZNF106 ZNF135 ZNF14 ZNF141 ZNF143 ZNF17 ZNF175 ZNF189 ZNF207 ZNF211 ZNF225 ZNF227 ZNF277 ZNF28 ZNF292 ZNF302 ZNF331 ZNF33B ZNF343 ZNF37A ZNF384 ZNF397 ZNF407 ZNF41 ZNF410 ZNF429 ZNF44 ZNF471 ZNF516 ZNF518B ZNF548 ZNF550 ZNF552 ZNF605 ZNF616 ZNF618 ZNF624 ZNF638 ZNF655 ZNF674 ZNF7 ZNF721 ZNF746 ZNF75A ZNF766 ZNF770 ZNF780A ZNF783 ZNF786 ZNF793 ZNF84 ZNF850 ZNF875 ZNF91 ZNF93 ZRSR2 ZSCAN12 ZSCAN22 ZSCAN32
Column: supp_gr.212720.116_Supplemental_Table_S4.xlsx-T2D_genes_selected-Unnamed_0
Caption: Supplemental Material

Genes (1869): A2M AAAS AACS ABAT ABCA1 ABCA5 ABCC10 ABCC3 ABCC8 ABCC9 ABCD3 ABCE1 ABCF2 ABHD12 ABHD4 ABI1 ABL2 ABLIM1 ACAA2 ACAP2 ACAT1 ACBD3 ACLY ACOT13 ACP1 ACSL6 ACTA1 ACTA2 ACTB ACTG1 ACTR10 ACTR2 ACVR1 ADA2 ADAM32 ADAMTS4 ADAMTS9 ADAMTSL3 ADAR ADCYAP1 ADGRF5 ADGRL2 ADH5 ADNP AEBP2 AFF1 AFTPH AGBL4 AGK AGO1 AGO3 AGO4 AGT AHI1 AHNAK AK2 AK4 AKAP10 AKAP11 AKAP12 AKAP13 AKAP9 AKR1A1 AKR1B1 AKT3 ALB ALDH1A1 ALDH1A3 ALDH9A1 ALDOA ALDOC ALKBH5 AMPD2 ANAPC5 ANKH ANKHD1 ANKRD1 ANKRD10 ANKRD11 ANKRD12 ANKRD28 ANKRD36C ANKRD49 ANKRD54 ANO5 ANP32E ANXA1 ANXA2 ANXA4 ANXA5 ANXA7 AOX1 AP1S2 AP2B1 APAF1 APCS APLP2 APPL2 AQP1 ARAP1 ARF4 ARFGAP3 ARFGEF1 ARFGEF2 ARFGEF3 ARHGAP1 ARHGAP5 ARHGDIB ARHGEF9 ARID1B ARID2 ARID4A ARID4B ARID5B ARL17B ARL6IP1 ARLN ARMCX3 ARNT2 ARPC2 ARRDC3 ARRDC4 AS3MT ASAH1 ASAP1 ASH1L ASNS ASPH ASTN2 ATG12 ATG2B ATIC ATP2B4 ATP2C1 ATP5F1A ATP5F1B ATP5F1C ATP5F1E ATP5MG ATP5PB ATP5PO ATP6AP2 ATP6V0A1 ATP6V0A2 ATP6V0E1 ATP6V1A ATP6V1B2 ATP6V1C1 ATP6V1D ATP6V1G1 ATP8A1 ATP9B ATPSCKMT ATRAID ATRX AXL AZI2 AZIN1 B2M B3GNT7 B4GALT1 BAG4 BARD1 BAZ2B BBS2 BBS4 BBX BCAT1 BCL6B BCLAF1 BDP1 BECN1 BEX1 BEX4 BGN BICC1 BIRC3 BIRC5 BIVM BLOC1S6 BMP5 BMX BNIP2 BNIP3L BNIP5 BORCS7 BPTF BRD8 BROX BRWD1 BRWD3 BSCL2 BTG2 BUB3 BZW1 C1S C1orf198 C1orf56 C2orf68 C3 C6orf62 C9orf72 CA12 CABP1 CACNB2 CACUL1 CADM1 CADPS CALCOCO2 CALCRL CALD1 CALM1 CALM2 CALU CAMK2D CAND1 CANX CAPRIN1 CAPZA1 CAPZA2 CASP2 CASR CAST CBFA2T2 CBR4 CBX5 CCAR1 CCDC170 CCDC191 CCDC88A CCL2 CCL20 CCL5 CCN2 CCNC CCND2 CCNDBP1 CCNI CCNT1 CCSER2 CCT3 CCT7 CCT8 CD164 CD200 CD276 CD36 CD44 CD46 CD47 CD55 CD59 CD63 CD69 CD74 CD82 CD93 CD99 CD99L2 CDC42 CDC42BPA CDC7 CDCP1 CDH1 CDH11 CDH6 CDIP1 CDK5RAP3 CDK6 CDKN1C CDS2 CDV3 CELA3A CELA3B CELF1 CENATAC CEP350 CEP95 CEP97 CES2 CFAP36 CFAP54 CFB CFC1 CFI CFTR CGA CHD2 CHD6 CHD9 CHGA CHGB CHI3L1 CHID1 CHMP1B CHMP3 CHMP5 CHP1 CIPC CKB CLDN10 CLDN2 CLDND1 CLHC1 CLIC1 CLIC2 CLIC4 CLINT1 CLIP1 CLK1 CLK2 CLMN CLTC CLU CMAS CNBP CNOT2 CNOT7 CNOT8 CNOT9 CNP CNTN1 COG5 COL1A1 COL1A2 COL3A1 COL4A1 COL4A3 COL5A1 COL6A3 COL8A1 COLGALT1 COPA COPB1 COPB2 COPG1 COPS8 COQ9 CORO2A COX15 COX7B COX7C CP CPA1 CPA2 CPA3 CPB1 CPE CPEB4 CPLANE1 CPNE3 CPNE4 CPSF3 CRBN CREBRF CRISPLD2 CRK CRKL CRMP1 CRP CRTC3 CRYAB CRYZ CSDE1 CSNK1A1 CSNK2A2 CTNNA1 CTNNAL1 CTNND1 CTRB1 CTRB2 CTSA CTSB CTTN CUL7 CUZD1 CWC22 CXCL1 CXCL8 CXXC4 CYLD CYP4V2 CYP51A1 CYSLTR1 CYSTM1 DAAM1 DALRD3 DAP DAP3 DAPK1 DCAF13 DCAF7 DCBLD2 DCN DCP2 DCTN1 DCTN5 DCUN1D1 DCUN1D2 DCUN1D4 DDAH1 DDOST DDX17 DDX19A DDX21 DDX24 DDX39A DDX3X DDX46 DDX5 DDX51 DDX55 DDX6 DEK DENND11 DENND2D DENND5A DEPP1 DERL2 DFFA DGKB DHRS12 DHRS3 DHX15 DHX36 DICER1 DIP2C DLK1 DMTF1 DNAH5 DNAJA1 DNAJB14 DNAJC10 DNAJC13 DNM1L DNMT3A DPYSL2 DSP DST DSTN DUOX2 DUSP1 DUSP3 DYNC1H1 DYNC2H1 DZIP1 DZIP3 EBPL ECD EDEM1 EDEM3 EDN3 EEF1A1 EEF1B2 EEF1G EEPD1 EFNA1 EFNA5 EFR3A EFR3B EGLN1 EGR1 EHBP1 EIF1 EIF2B1 EIF2S1 EIF2S3 EIF3A EIF3E EIF3I EIF3L EIF4A2 EIF4B EIF4E EIF4G2 EIF5 EIF5B ELAPOR1 ELL2 ELMO1 ELMO2 ELOVL6 EMC1 EML4 EML6 EMP1 ENAH ENC1 ENDOD1 ENG ENO1 ENPP1 ENPP2 ENPP4 ENPP5 ENTPD6 EP300 EPB41L3 EPM2AIP1 EPRS1 ERCC3 ERGIC1 ERLIN2 ERO1A ERO1B ESM1 ESYT1 ETFDH ETS1 ETV1 EWSR1 EXOC1 EXOC2 EXOC7 EXOSC10 EXPH5 EYA3 EZH2 EZR F3 FABP5 FADS1 FAF2 FAM171B FAM174B FAM219B FAM228B FAM234B FAM47A FAM47E FANCF FAP FASTKD2 FASTKD4 FAT1 FBLIM1 FBXL5 FBXO11 FBXO3 FBXO31 FBXO32 FBXO8 FBXO9 FBXW4 FBXW7 FDFT1 FECH FEN1 FER FGB FHIP1B FIG4 FKBP15 FKBP1A FKBP9 FLRT2 FLT1 FLVCR1 FMOD FN1 FNBP1L FNBP4 FNDC3A FNDC3B FNIP2 FOCAD FOS FOSB FOXO1 FOXO3 FOXP1 FOXP2 FSTL1 FTH1 FTL FUT8 FXR1 FXYD2 G3BP1 G3BP2 G6PC2 GABARAP GAPDH GAREM1 GATM GBA2 GBP3 GC GCDH GCG GCH1 GCN1 GCNT3 GDAP1 GDF15 GDI1 GDI2 GEMIN8 GGCT GHITM GIPR GLCE GLIS3 GLS GLUL GMFB GNA13 GNAI3 GNAS GNB5 GNG4 GNL3 GNS GOLGA3 GOLGA4 GOLGB1 GOLM2 GON4L GOPC GOSR1 GOT2 GPATCH2 GPATCH2L GPBP1 GPD2 GPI GPN1 GPNMB GPR180 GPR75-ASB3 GPS2 GPX2 GPX3 GPX4 GRIA4 GRN GSN GSTA1 GSTA2 GSTK1 GSTM2 GSTP1 GTF2E1 GTF2I GTF3C3 GTF3C5 GYG1 H2AZ1 H2AZ2 H3-3B H4C3 HACD3 HACL1 HADH HADHA HADHB HAT1 HBS1L HDAC1 HDLBP HEATR1 HECA HECTD1 HECTD4 HEG1 HENMT1 HEPACAM2 HERC3 HERPUD1 HEXA HEXB HHAT HIBCH HIF1A HIPK2 HJURP HLA-A HLA-B HLA-DRA HLA-E HMGB1 HMGCS1 HMGCS2 HMGN2 HMX3 HNF1B HNRNPA1 HNRNPA2B1 HNRNPC HNRNPDL HNRNPH1 HNRNPR HNRNPU HS3ST3B1 HS6ST1 HS6ST2 HSBP1 HSD17B2 HSP90AA1 HSP90AB1 HSP90B1 HSPA5 HSPA6 HSPA8 HSPD1 HUWE1 IAPP IBTK ID2 IDH3A IDI1 IDS IER3IP1 IFITM2 IFITM3 IFNAR1 IFNGR2 IFT20 IFT25 IFT57 IGDCC4 IGF1R IGFBP3 IGFBP5 IGSF11 IKBKB IL17RD IL17RE IL32 IL6 IL6R IL6ST ILF2 ILF3 ILRUN IMMT IMPACT INA ING3 INHBA INO80D INS INSR INTS14 IPO5 IQGAP1 IQGAP2 IRAG2 IRF2BP2 IRGQ ISL1 IST1 ITGA1 ITGA2 ITGA5 ITGA6 ITGB1 ITGB5 ITM2B ITPR1 ITPR3 IVD JAK1 JKAMP JMJD1C JRKL KARS1 KBTBD2 KCNJ2 KCNK16 KCNS2 KCNT2 KCTD20 KDELR2 KDM1A KDM5A KDR KIAA1328 KIDINS220 KIF3A KIF3B KIT KLF10 KLF11 KLF3 KLF6 KLF9 KMT2C KPNA6 KPNB1 KRT18 KRT19 KRT23 KRT8 KRTCAP2 KTN1 LAMA1 LAMP2 LARP1 LARP7 LARS1 LATS1 LCLAT1 LCN2 LDHA LDHB LDLRAP1 LEO1 LGALS1 LGALS3BP LGR4 LIMA1 LIMCH1 LIN7C LITAF LIX1L LMO7 LNPK LONP2 LOXL4 LPCAT4 LPGAT1 LPIN3 LPP LRP11 LRPAP1 LRPPRC LRRC37B LRRC41 LRRC47 LRRC8A LRRFIP1 LSM12 LTBP1 LTBR LUC7L3 LUM LYPLAL1 LYZ MACF1 MADD MAFB MAGED2 MAGI2 MAN1A2 MAP1A MAP1B MAP2 MAP3K1 MAP3K2 MAP3K4 MAP4K4 MAPDA MAPK1 MAPK10 MAPRE1 MARCHF6 MARCKS MARVELD2 MAST3 MATR3 MCAM MCC MDH1 MDH2 MDM4 MEAF6 MED14 MED23 MEGF9 MEIS1 MEIS2 METTL16 METTL9 MFN1 MFSD1 MIDEAS MIER1 MIF MIMS2 MIPOL1 MKLN1 MKRN1 MLF2 MLH1 MLLT11 MLX MMP1 MMP10 MMP16 MMP2 MMP7 MOB1B MON1B MORF4L1 MORF4L2 MPDZ MPZL3 MRFAP1 MRPL35 MRPL42 MRPS25 MRPS27 MSH6 MSL3 MT-ATP6 MT-CO1 MT-CO2 MT-CO3 MT-CYB MT-ND1 MT-ND2 MT-ND3 MT-ND4 MT-ND4L MT-ND5 MT-ND6 MT1G MT1X MT2A MTF1 MTF2 MTMR2 MTNAP1 MTPAP MTR MTRFR MUC1 MUC13 MYCBP2 MYH10 MYL12A MYL12B MYL6 MYO1B MYO6 MYO9A N4BP2L2 NAA15 NAA20 NAE1 NAMPT NAP1L1 NARS1 NAV1 NAV2 NBEA NBEAL1 NBR1 NCALD NCKAP1 NCOA1 NCOA2 NCOR1 NDUFA5 NDUFB8 NDUFS1 NECAP1 NEDD4 NEK9 NEMF NEUROD1 NFIA NFIB NFIL3 NFX1 NIPSNAP3A NISCH NKTR NMD3 NNMT NNT NOLC1 NOMO1 NONO NOP56 NPC1 NPL NPM1 NPRL2 NPY NQO1 NR4A2 NR6A1 NRCAM NREP NRP1 NRXN1 NSD2 NSF NSMAF NT5C2 NT5DC3 NTS NUAK1 NUB1 NUCLEOLIN NUDCD3 NUMA1 NUP133 NUP153 NUP155 NUP37 NUSAP1 NXF1 OCLN ODF2L OGA OGFOD1 OGT OLFM4 OMA1 ONECUT2 OPHN1 ORAI3 ORC6 OSBP OSBPL9 OTOGL OXSR1 P4HA2 PABPC1 PABPC4 PAFAH1B2 PAICS PAIP2 PAIP2B PAK1 PAK1IP1 PALB2 PALLD PAM PAN3 PAPOLA PAPOLG PAPPA2 PAPSS2 PARD6B PARK7 PARM1 PARP1 PARP14 PARP9 PATZ1 PAX6 PBX1 PCDH17 PCK1 PCLO PCM1 PCMT1 PCMTD1 PCNP PCNX1 PCSK1 PCSK2 PCYOX1 PDCD4 PDE10A PDE3A PDE3B PDE4DIP PDE5A PDE8A PDGFA PDGFD PDHA1 PDHB PDIA6 PDK4 PDLIM5 PDPK1 PDS5B PDXDC1 PDZD8 PEG10 PEMT PER2 PER3 PEX19 PFKFB2 PFN2 PGAM1 PGAP4 PGAP6 PGK1 PGM3 PHACTR2 PHAF1 PHF20 PHF3 PHIP PHKB PIAS2 PIAS3 PIGR PIGT PIK3C2A PIK3C3 PIK3R3 PIP4K2A PIR PITPNA PJA2 PKM PKN2 PLA2G1B PLAU PLCE1 PLCXD3 PLD1 PLEKHB2 PLK2 PLOD2 PLS1 PLS3 PLVAP PLXNB1 PMEPA1 PMP22 PNISR PNLIP PNMA1 PNMA2 PNN PNPT1 PNRC2 PODXL POGK POGZ POLD2 POLE3 POLI POLR1B POLR2B POLR3GL POMP PON2 POP5 POU2AF3 POU2F1 PPA1 PPCS PPIA PPIB PPIL2 PPIL4 PPIP5K2 PPM1A PPP1CB PPP1R10 PPP1R12A PPP1R3C PPP1R9A PPP2CA PPP2R1B PPP2R5C PPP4R3A PPP6C PPP6R3 PPT1 PPY PRDM1 PRDM10 PRDM4 PRDX3 PRELID3B PREPL PRICKLE2 PRKAR1A PRKD3 PRKDC PRMT9 PROX1 PRPF4 PRPF8 PRPSAP1 PRRC2C PRSS1 PRSS23 PRSS3 PRUNE2 PSAP PSAT1 PSMA1 PSMB1 PSMB5 PSMB6 PSMC1 PSMD1 PSMD11 PSMD14 PSMD2 PTBP2 PTBP3 PTEN PTGES3 PTGFRN PTGS2 PTK2 PTMA PTP4A1 PTP4A2 PTPN11 PTPN4 PTPRE PTPRG PTPRN PTTG1IP PUF60 PUM2 PYCR1 QKI QPCT RAB11FIP1 RAB18 RAB1A RAB21 RAB22A RAB3B RAB3GAP2 RAB3IP RAB40A RABEP1 RABGAP1L RACK1 RAD17 RAD21 RAD54L2 RAF1 RAI14 RALB RALGAPB RAN RANBP2 RAP1GAP2 RAP1GDS1 RAP2B RAPGEF2 RAPH1 RARB RASA1 RASGEF1B RASGRP1 RASSF6 RBBP6 RBFOX2 RBL2 RBM25 RBM39 RBM6 RBMS3 RBP4 RC3H2 RCAN1 RCAN3 RCOR1 RDH11 RDH5 RDX REEP3 REEP5 REG1A REG1B REG3A RELCH REPS2 REV3L RFFL RFLNB RFX3 RFX5 RFX6 RGPD5 RGPD8 RGS1 RGS13 RGS2 RGS4 RHOA RHOC RIC3 RICTOR RIMS2 RIN2 RIPK2 RMND5A RNASE1 RND3 RNF10 RNF123 RNF13 RNF14 RNF19A RNF213 RNF31 RNGTT RNH1 RNMT ROBO1 ROBO2 ROCK2 RPA1 RPAIN RPAP1 RPF1 RPL10 RPL12 RPL13 RPL13A RPL14 RPL15 RPL17 RPL18A RPL19 RPL21 RPL23 RPL23A RPL3 RPL30 RPL31 RPL37 RPL4 RPL41 RPL5 RPL6 RPL7 RPL7A RPL7L1 RPL8 RPLP0 RPLP1 RPN1 RPN2 RPP14 RPS11 RPS14 RPS18 RPS19 RPS2 RPS25 RPS27A RPS3 RPS3A RPS4X RPS5 RPS6 RPS6KB1 RPS8 RPSA RRAGC RRAGD RRM2 RRN3 RSPRY1 RTCB RTN4 RTRAF RUNX1T1 RUSC1 S100A10 S100A11 S100A6 S100PBP SACS SAE1 SAMD3 SAMD9 SAR1A SAR1B SARAF SAT1 SBDS SBNO1 SC5D SCAF11 SCAPER SCARB2 SCD SCG2 SCG3 SCG5 SCGN SCRN1 SCRN3 SCTR SDC4 SDCBP SEC11C SEC16A SEC22C SEC23B SEC24B SEC31A SEC62 SEL1L SEMA3E SEMA6B SEMA6D SENP5 SEPTIN3 SEPTIN7 SERF2 SERINC1 SERINC3 SERPINA1 SERPINA3 SERPINA5 SERPINB6 SERPINB9 SERPINE1 SERPING1 SESTD1 SET SETD2 SETD5 SETDB1 SETX SF3B1 SFI1 SFRP2 SFTPA1 SFXN1 SGK1 SGPL1 SGSM2 SH3BGRL SH3BGRL3 SHISA9 SHISAL2B SIKE1 SIM2 SKIC3 SKIL SKP1 SLC11A2 SLC12A2 SLC18A2 SLC1A4 SLC20A1 SLC25A12 SLC25A14 SLC25A17 SLC25A3 SLC25A34 SLC25A37 SLC25A5 SLC25A6 SLC30A7 SLC30A8 SLC35C1 SLC35E1 SLC37A4 SLC38A2 SLC38A4 SLC39A10 SLC39A9 SLC3A1 SLC40A1 SLC44A1 SLC44A4 SLC4A1AP SLC4A4 SLC5A3 SLC7A11 SLC7A2 SLC9D1 SLFN5 SLMAP SLTM SLU7 SMAD2 SMAD4 SMAP1 SMARCA1 SMARCE1 SMCHD1 SMG7 SMU1 SNAP25 SND1 SNRNP200 SNRPN SNURF SNX14 SNX18 SNX2 SNX27 SNX29 SNX6 SOD2 SON SORBS2 SORL1 SORT1 SOX4 SPARC SPCS2 SPEN SPINK1 SPOP SPP1 SPTBN1 SPTSSB SQSTM1 SREK1 SRGAP2 SRP14 SRP72 SRP9 SRPK2 SRPRA SRPRB SRRM1 SRSF11 SRSF2 SRSF3 SRSF6 SSB SSBP2 SSR1 SSR3 SSR4 SSRP1 SST ST13 ST18 ST6GAL1 ST8SIA3 STAT1 STAT3 STAU1 STAU2 STC1 STK17B STK38 STMN1 STMN2 STN1 STOM STT3B STXBP1 SUCLA2 SUCO SUDS3 SULF1 SUMO2 SUPT16H SUSD6 SUZ12 SWT1 SYBU SYNE2 SYPL1 SYT13 SYT17 SZT2 TAF11 TAF7 TAF9 TAOK1 TAPBP TARBP1 TARDBP TASOR TASOR2 TATDN1 TBC1D13 TBC1D15 TBC1D23 TBC1D24 TBC1D25 TBC1D8B TBL1XR1 TC2N TCF4 TCP1 TCTN3 TDG TENT5A TENT5C TES TET2 TFIP11 TFPI TFRC TGFB3 TGFBI TGFBR1 TGFBR2 TGOLN2 THBD THBS1 THBS2 THBS3 THOC2 THOC5 THRAP3 THUMPD1 TICAM2 TIMP1 TIMP3 TIPARP TLE6 TLK1 TLN1 TM4SF1 TM4SF18 TM4SF4 TM9SF2 TMBIM6 TMCC1 TMED10 TMED2 TMED4 TMED7 TMED8 TMEM106C TMEM123 TMEM126B TMEM17 TMEM176B TMEM181 TMEM209 TMEM260 TMEM263 TMEM33 TMEM39A TMEM41B TMEM45A TMEM59 TMEM69 TMEM87A TMLHE TMOD1 TMSB10 TMSB4X TMX2 TMX4 TNFAIP1 TNFAIP2 TNFAIP6 TNFSF10 TNPO1 TNPO3 TNRC6B TNS1 TNS3 TOB1 TOM1L1 TOMM34 TOMM70 TOP2A TOR1AIP2 TOR1B TP53INP1 TPD52 TPI1 TPM1 TPM3 TPM4 TPP1 TPT1 TRAF6 TRAK1 TRAM1 TRAPPC11 TRAPPC13 TRIB1 TRIM27 TRIM44 TRIM59 TRIP11 TRPS1 TSC22D1 TSN TSPAN14 TSPAN3 TSPAN7 TSPAN8 TSPYL1 TTC14 TTC17 TTC19 TTC3 TTC39A TTC39C TTL TTR TUBA1A TUBA1B TUBA4A TUBB TUBB4B TUBGCP5 TULP4 TWF1 TXLNA TXNL1 U2SURP UACA UBA6 UBAC2 UBB UBC UBE2C UBE2D3 UBE2E3 UBE2G2 UBE2J1 UBE2Z UBE3A UBE3C UBE4A UBL3 UBR2 UBR5 UBXN10 UBXN4 UEVLD UFM1 UGCG UHMK1 UMPS UNC80 UQCRB UQCRC1 UQCRC2 USP11 USP16 USP22 USP3 USP33 USP34 USP47 USP9X UTP23 UTRN VAMP3 VAPA VCAM1 VCAN VDAC2 VIM VMA21 VMP1 VOPP1 VPS13B VPS13C VPS26B VPS29 VPS33A VPS35 VPS41 VPS45 VSIG10 VTA1 VWA5A VWF WAC WARS1 WASF2 WASHC4 WASHC5 WDPCP WDR3 WDR59 WIPI2 WNK1 WNK3 WNT5A WSB1 WSB2 WSCD2 WTAP WWP2 WWTR1 XBP1 XIAP XKR8 XPO4 XPR1 XRCC5 XRCC6 XRN2 XRRA1 YIPF6 YTHDF1 YWHAB YWHAE YWHAZ ZBTB40 ZC3H11A ZC3H11D ZC3H13 ZDBF2 ZDHHC4 ZEB1 ZFAND2B ZFAND5 ZFAND6 ZFC3H1 ZFHX3 ZKSCAN1 ZKSCAN4 ZKSCAN5 ZMAT1 ZMYND11 ZNF106 ZNF117 ZNF135 ZNF14 ZNF141 ZNF143 ZNF17 ZNF175 ZNF189 ZNF207 ZNF211 ZNF225 ZNF227 ZNF277 ZNF28 ZNF280B ZNF292 ZNF302 ZNF331 ZNF33B ZNF343 ZNF37A ZNF384 ZNF397 ZNF407 ZNF41 ZNF410 ZNF429 ZNF44 ZNF471 ZNF516 ZNF518B ZNF548 ZNF550 ZNF552 ZNF605 ZNF616 ZNF618 ZNF624 ZNF638 ZNF655 ZNF674 ZNF7 ZNF721 ZNF746 ZNF75A ZNF766 ZNF770 ZNF780A ZNF783 ZNF786 ZNF793 ZNF84 ZNF850 ZNF875 ZNF91 ZNF93 ZRSR2 ZSCAN12 ZSCAN22 ZSCAN32
Column: supp_gr.212720.116_Supplemental_Table_S4.xlsx-T2D_genes_selected-Associated_Gene_Name
Caption: Supplemental Material

Paper: PMC5287227 (part 2 of 6)
